Source: Rummagene, which extracts columns of genes from supplementary tables. Genes are given as human symbols even where the study used another organism, and not in the table's order.

Genes (16): TERT, ARID1A, AR, BRCA2, PIK3CG, CDKN2B, ERBB3, SMAD4, ATM, NF1, PIK3CA, TP53, ARID2, KMT2D, CDKN2A, KRAS
Column: v1.xml-TABLE_3-Gene

Paper: PMC6636637
